Source: Rummagene, which extracts columns of genes from supplementary tables. Genes are given as human symbols even where the study used another organism, and not in the table's order.

Genes (1117): A2M, AAK1, ABCB1, ABCC4, ABI3BP, ABL2, ABLIM1, ABLIM2, ABR, ACKR1, ACKR3, ACTB, ACTG1, ACTN1, ACVRL1, ADAMTS1, ADAMTS9, ADAMTSL1, ADD1, ADGRE5, ADGRF5, ADGRG6, ADGRL2, ADGRL4, ADIPOR2, ADIRF, ADM5, ADRB1, AFAP1, AFF1, AFF3, AGAP1, AHI1, AHNAK, AIF1L, AKAP12, AKR1B1, ALCAM, ANGPT2, ANKRD17, ANKRD28, ANKRD29, ANKRD44, ANKS1A, ANO2, ANP32B, ANXA1, ANXA2, ANXA3, AOPEP, APBB2, APOLD1, APP, AQP1, ARB2A, ARC, ARGLU1, ARHGAP18, ARHGAP26, ARHGAP29, ARHGAP6, ARHGEF28, ARHGEF3, ARID4B, ARID5A, ARID5B, ARIH1, ARL15, ARL4A, ARRDC2, ARSB, ASAP1, ASPH, ASRGL1, ASS1, ASXL1, ATP11C, ATP13A3, ATP1A1, ATP1B3, ATP2B1, ATP2B4, ATP8B1, AZIN1, B2M, B3GALNT1, BABAM2, BACE2, BAZ1A, BCAM, BCAS3, BCL2L1, BCR, BEX3, BGN, BHLHE40, BMERB1, BMX, BNC2, BSG, BST2, BTF3, BTG1, BTG2, BTNL8, BTNL9, BZW2, C12orf57, C1QTNF1, C1R, C1orf21, C7, CA4, CACHD1, CACNA1C, CACNA2D1, CALCRL, CALD1, CALM1, CAMSAP2, CAPN2, CAPZA2, CARMIL1, CAST, CAV1, CAV2, CAVIN2, CAVIN3, CBLB, CCDC3, CCDC85B, CCL2, CCL23, CCN1, CCN2, CCNI, CCNL1, CCSER1, CD109, CD14, CD151, CD200, CD320, CD34, CD36, CD63, CD74, CD82, CD83, CD9, CD93, CDC27, CDC42BPA, CDC42EP3, CDH11, CDH13, CDH5, CDK14, CDKN1A, CEBPD, CEMIP2, CEP112, CFAP36, CHD1, CHL1, CHN1, CHRM2, CHRM3, CHSY1, CLDN10, CLDN5, CLEC14A, CLEC4E, CLIC1, CLIC3, CLIP1, CLU, CMIP, CMTM3, CMTM8, CNKSR3, CNN3, COBLL1, COL15A1, COL4A1, COL4A2, COL8A1, COMMD6, COTL1, COX4I1, CPAMD8, CPE, CPM, CPNE8, CPXM2, CREB5, CRIM1, CRIP2, CRK, CRPPA, CRY1, CSGALNACT1, CSMD1, CSPP1, CSRNP1, CSRP2, CST3, CTDSPL, CTHRC1, CTNNAL1, CTSC, CTSH, CTTNBP2NL, CX3CL1, CXCL12, CXCL2, CYB5A, CYB5R3, CYP1B1, CYP3A5, CYSLTR1, CYSTM1, CYTH1, CYTL1, CYYR1, DAPK1, DDX21, DEK, DENND2B, DEPP1, DGKH, DHRS7, DIAPH2, DIPK2B, DISC1, DKK2, DKK3, DLC1, DLGAP4, DLL4, DNAJA1, DNAJC1, DNASE1L3, DNM3, DNMBP, DOC2B, DOCK4, DST, DSTN, DTNA, DUSP1, DUSP23, DUSP6, EBF1, EBF3, ECE1, EDA, EDIL3, EDN1, EDNRB, EEF1A1, EEF1B2, EEF1D, EEF2, EFEMP1, EFNB1, EFNB2, EGFL7, EGR1, EHBP1, EHD4, EID1, EIF3A, EIF3D, EIF3E, EIF3F, EIF3H, EIF4B, EIF4G3, ELF1, ELF2, ELK3, ELMO1, ELN, ELOC, ELOVL7, EMCN, EML1, EML4, EMP1, EMP2, ENG, ENO1, ENPP2, ENTPD1, EPAS1, EPB41L2, EPB41L3, EPB41L4A, EPHA4, EPS8, ERG, ERICH1, ERRFI1, ESAM, ETS2, ETV6, EVA1C, EVL, EXOC6, EXOC6B, EXPH5, EXT1, F2R, F2RL3, F8, FABP5, FAM107A, FAM110D, FAM13C, FAM167B, FAM171A1, FAM241A, FAU, FAXDC2, FBL, FBLIM1, FBLN2, FBLN5, FBXL2, FBXL7, FBXO11, FCN3, FEZ2, FGD4, FGF13, FHL1, FILIP1, FKBP5, FLI1, FLNA, FLNB, FLRT2, FLT1, FMNL2, FN1, FNBP1, FNBP1L, FNDC3B, FNIP2, FOS, FOXF1, FOXO1, FOXP1, FOXP2, FRMD3, FRMD4A, FRMD4B, FRY, FTH1, FTL, FUS, FUT8, FYN, FZD4, GAB1, GABARAPL2, GADD45B, GALNT18, GAPDH, GARRE1, GAS6, GASK1B, GATA2, GATA6, GFOD1, GGTA1, GIMAP4, GIMAP7, GIMAP8, GIPC2, GJA1, GJA4, GJA5, GLUD1, GLUL, GMDS, GMFG, GNA14, GNAQ, GNAS, GNB1, GNB4, GNG11, GPIHBP1, GPM6A, GPX1, GPX3, GRB10, GSE1, GSN, GUK1, GYPC, HAPLN3, HDAC9, HDGFL3, HECW2, HEG1, HERPUD1, HES4, HEY1, HIF1A, HIF3A, HINT1, HIP1, HIPK3, HLA-A, HLA-B, HLA-C, HLA-DPA1, HLA-DPB1, HLA-DQA1, HLA-DQA2, HLA-DRA, HLA-DRB1, HLA-E, HLA-F, HMBOX1, HMGB1, HMGN1, HMOX2, HNRNPC, HNRNPD, HNRNPU, HOPX, HPGD, HRH1, HSP90AB1, HSP90B1, HSPA1B, HSPA8, HSPB1, HSPD1, HSPG2, HYAL2, ICAM1, ICAM2, ID1, ID3, IDO1, IER2, IER3, IFI16, IFI27, IFI6, IFITM2, IFITM3, IFNGR1, IGFBP3, IGFBP4, IGFBP7, IL18R1, IL1R1, IL32, IL33, IL4R, IL6, IL6ST, IL7R, INSR, IQCJ-SCHIP1, IQSEC1, IRF1, ITGA1, ITGA10, ITGA3, ITGA6, ITGA9, ITGAV, ITGB1, ITGB4, ITM2A, ITM2B, ITPKC, ITPR1, ITPR2, ITSN2, JAM2, JAM3, JARID2, JUN, JUNB, KALRN, KCTD12, KDR, KHDRBS2, KIAA1217, KIAA1549, KIF13A, KIFC3, KLF2, KLF4, KMT2E, KTN1, LAMA3, LAMC1, LAMP1, LAPTM4A, LAPTM4B, LDB2, LDHA, LDLRAD3, LDLRAD4, LEPR, LGALS1, LGALS3, LHFPL6, LIFR, LIMA1, LIMCH1, LIMK2, LIMS1, LIMS2, LITAF, LMBR1, LMCD1, LMNA, LOXL2, LPAR6, LPCAT2, LRMDA, LRRC1, LRRC32, LRRFIP1, LTBP1, LTBP4, LTC4S, LUC7L3, LUZP1, LY96, LYST, LYVE1, MAGI1, MALL, MAML3, MAN1A1, MAOA, MAP3K13, MAP3K5, MAP3K8, MAP4, MAP4K4, MAPRE2, MARCHF3, MARCKS, MARCKSL1, MAST4, MBNL1, MBOAT2, MCTP1, MCU, MCUB, MECOM, MEF2A, MEF2C, MEIS1, MEIS2, MEOX1, MEOX2, MET, MGLL, MGMT, MGP, MGST3, MIDN, MKLN1, MMP16, MMP28, MMRN1, MMRN2, MPZL2, MRTFB, MSRB3, MT-CO1, MT-CO2, MT-CO3, MT-CYB, MT-ND1, MT-ND2, MT-ND3, MT-ND4, MT-ND5, MT1A, MT1E, MT1M, MT2A, MTDH, MTUS1, MYC, MYCBP2, MYL12A, MYLK, MYO1D, MYO1E, MYO5A, MYO5C, MYO6, MYOF, MYRIP, NACA, NALF1, NAMPT, NAP1L1, NASP, NAV3, NCALD, NCKAP5, NCOA3, NCOA7, NDRG1, NDRG4, NDST1, NECTIN2, NEDD4L, NEDD9, NFAT5, NFATC2, NFIA, NFIB, NFKBIZ, NHERF2, NKTR, NMD3, NNMT, NOP53, NOP58, NOS1, NOSTRIN, NPAS2, NPAS3, NPC2, NPDC1, NPM1, NPR3, NQO1, NR2F2, NR4A1, NR5A2, NRG3, NRN1, NRP1, NRP2, NRXN3, NSUN6, NT5C2, NTRK2, NUAK1, NUCLEOLIN, NUPR1, NXN, OCIAD2, OLFM1, OPHN1, OSBPL10, OSMR, PABPC1, PALD1, PALLD, PALMD, PAPSS2, PBX1, PCBP2, PCDH17, PCSK5, PDCD4, PDE10A, PDE1C, PDE2A, PDE3A, PDE4D, PDE7B, PDK4, PDLIM1, PDLIM5, PDZD2, PDZRN4, PEAK1, PELI1, PER3, PERP, PFDN5, PFKFB3, PGM5, PGRMC2, PHACTR1, PHLDA1, PHLDB1, PICALM, PIK3C2A, PIK3C2B, PITPNB, PITPNC1, PKHD1L1, PKM, PKP4, PLA1A, PLA2G4C, PLAC9, PLAGL1, PLAT, PLCB1, PLCB4, PLCG2, PLCXD3, PLD1, PLEKHA7, PLEKHG1, PLEKHG2, PLLP, PLPP1, PLPP3, PLS3, PLSCR1, PLSCR4, PLVAP, PLXDC2, PMP22, PNN, PNRC1, POLE4, POMP, PON2, POSTN, PPA1, PPDPF, PPFIBP1, PPM1D, PPP1R13B, PPP1R14A, PPP3CA, PRCP, PRDM16, PRDX4, PREX1, PREX2, PRICKLE2, PRKAG2, PRKCE, PRKCH, PRKG1, PRKX, PROCR, PRSS23, PRX, PRXL2A, PSIP1, PTGIS, PTGS1, PTMA, PTMS, PTPN14, PTPRB, PTPRE, PTPRG, PTPRK, RAB11A, RAB3C, RAC1, RACK1, RAI14, RALA, RALB, RALGAPA2, RAMP2, RAMP3, RAP1A, RAPGEF1, RAPGEF4, RASAL2, RASGRF2, RASGRP3, RB1, RBFOX2, RBMS3, RBP7, RBPMS, RCAN1, RCSD1, RDX, RELL1, REV3L, RFTN1, RGCC, RGS16, RGS5, RHOB, RHOJ, RIGI, RIN2, RNASE1, RND1, RNF122, RNF144B, RNF220, ROBO1, ROBO4, ROCK2, RORA, RPGR, RPL10, RPL10A, RPL11, RPL12, RPL13, RPL13A, RPL14, RPL15, RPL18, RPL18A, RPL19, RPL21, RPL23, RPL23A, RPL24, RPL27, RPL27A, RPL28, RPL29, RPL3, RPL30, RPL31, RPL32, RPL34, RPL35, RPL35A, RPL36, RPL36AL, RPL37, RPL37A, RPL38, RPL39, RPL4, RPL41, RPL5, RPL7, RPL7A, RPL8, RPL9, RPLP0, RPLP1, RPLP2, RPN1, RPS11, RPS12, RPS13, RPS14, RPS15, RPS15A, RPS16, RPS18, RPS19, RPS2, RPS20, RPS21, RPS23, RPS24, RPS25, RPS26, RPS27, RPS27A, RPS28, RPS29, RPS3, RPS3A, RPS4X, RPS4Y1, RPS5, RPS6, RPS7, RPS8, RPS9, RPSA, RRBP1, RSL1D1, RSPO3, RSRP1, RTN1, RTN4, RUNX1T1, S100A10, S100A4, S100A6, S1PR1, SAMD12, SAMD4A, SAMD5, SASH1, SAT1, SCAF11, SDCBP, SEC11A, SEC14L1, SELE, SELENOM, SELENOP, SELENOW, SELP, SEMA3G, SEMA4A, SEMA6A, SEMA6D, SEPTIN7, SERBP1, SERF2, SERPINB1, SERPINB6, SERPINE1, SERPINE2, SESN3, SET, SETBP1, SETD3, SFMBT2, SGK1, SH2D3C, SH3BP5, SH3D19, SH3PXD2B, SH3RF3, SHE, SIK3, SIPA1L2, SLC12A2, SLC14A1, SLC16A7, SLC2A3, SLC6A4, SLC8A1, SLCO2A1, SLPI, SMAD1, SMAD6, SMYD3, SNAP25, SNCA, SNCG, SNTB2, SNTG2, SOCS2, SOCS3, SORBS1, SORBS2, SOSTDC1, SOX17, SOX5, SOX7, SPAG9, SPARC, SPARCL1, SPATA6L, SPC25, SPDYE2, SPIDR, SPOCK2, SPON2, SPP1, SPRED2, SPRY1, SPTBN1, SQSTM1, SRGN, SRP14, SRPK2, SRPX, SRSF4, SSBP2, SSH1, SSH2, SSTR1, ST6GAL1, ST6GALNAC3, ST8SIA6, STAG1, STARD13, STARD3, STARD9, STAT3, STEAP1B, STK3, STMN1, STOM, STOX2, STXBP6, SULF1, SULF2, SULT1B1, SULT1E1, SVIL, SWAP70, SYBU, SYNE1, SYNE2, SYNGR2, SYNJ2, SYNPO, TACC1, TACR1, TAFA2, TAGLN, TAGLN2, TANC1, TBC1D5, TBX2, TBX3, TCEAL9, TCF12, TCIM, TCN2, TEAD1, TEK, TESC, TFPI, TGFBR2, TGFBR3, TGM2, THBD, THSD4, THSD7A, TIMP1, TIMP3, TINAGL1, TJP1, TLE5, TLL1, TM4SF1, TM4SF18, TM6SF1, TMBIM1, TMEM100, TMEM109, TMEM178B, TMEM204, TMEM245, TMSB10, TMSB4X, TMTC1, TMTC2, TNFAIP3, TNFRSF10B, TNFRSF10D, TNFSF10, TOMM7, TOX2, TPD52L1, TPM1, TPM3, TPM4, TPT1, TRIO, TRPM6, TSC22D1, TSC22D3, TSHZ2, TSPAN12, TSPAN15, TSPAN2, TSPAN4, TSPAN7, TTC28, TUBA1A, TUBB6, TUSC3, TXN, TXNIP, UBA52, UBE2D3, UBE2E2, UBE2H, UGCG, UQCRB, UQCRH, UTRN, UVRAG, VAMP5, VAT1, VCAM1, VCL, VEGFA, VGLL4, VIM, VIPR1, VPS13A, VWA1, VWF, WARS1, WNK1, WNT2B, WWTR1, XKR6, YBX1, YBX3, YPEL2, ZBTB16, ZBTB20, ZC3HAV1, ZDHHC14, ZFAND3, ZFAND5, ZFHX3, ZFP36, ZFP36L2, ZFPM2, ZHX3, ZNF331, ZNF385D, ZNF462, ZNF521
Column: cir-144-286-s006.xlsx-Supp_Table_S5_EC_MarkerGeneExp-gene

Genes (230): A2M, ADAM12, ADAM15, ADAM17, ADAM23, ADAM9, ADM, ALCAM, ALOX5AP, ANGPT1, ANGPT2, ANGPTL1, ANXA1, APOE, APP, AREG, ARF1, ASIP, BMP2, BMP3, BMP4, BMP5, BMP6, BMP7, BTC, BTLA, C3, CADM1, CADM3, CALCA, CALM1, CALM3, CALR, CCL19, CCL2, CCL20, CCL21, CCL23, CCL3, CCL4, CCL5, CD24, CD274, CD28, CD34, CD40, CD40LG, CD58, CD70, CD80, CD86, CDH1, CDH2, CDH3, CDH5, CFH, CLEC11A, COL18A1, COL1A1, COL4A1, CSF1, CXCL12, CXCL16, CXCL2, DKK2, DLL1, DLL4, DUSP18, EDN1, EFNA1, EFNA5, EFNB1, EFNB2, EPGN, EREG, ESAM, F11R, F8, FGF1, FGF12, FGF13, FGF14, FGF2, FGF7, FGF9, FN1, GAS6, GPI, GSTP1, GZMB, HAS2, HBEGF, HDC, HEBP1, HGF, HLA-A, HLA-DRA, HLA-E, HLA-F, HSP90B1, HSPG2, ICAM1, ICAM2, ICAM3, ICAM4, IGF1, IL15, IL16, IL18, IL1B, IL1RN, IL6, IL7, INHBA, INHBB, ITGA4, ITGA9, ITGAL, ITGAM, ITGB1, ITGB2, JAG1, JAG2, JAM2, JAM3, KITLG, LAMA2, LAMB1, LAMB2, LAMC2, LAMC3, LIF, LIPH, LRPAP1, LRRC4C, LTB, LTF, MDK, MST1, NAMPT, NCAM1, NECTIN1, NECTIN2, NECTIN3, NEGR1, NGF, NID1, NLGN1, NPNT, NRG1, NRG2, NRG3, NRG4, NRXN1, NRXN3, NTF3, NTN1, NTN4, NTNG1, NUCB2, OCLN, OMG, OSM, PDGFA, PDGFC, PDGFD, PECAM1, PLAT, PLAU, PODXL2, PROC, PROS1, PSAP, PSEN1, PTDSS1, PTN, PTPRC, PTPRM, RARRES2, RELN, RGMA, RPS19, RSPO1, RSPO3, RTN4, SAA1, SCT, SELE, SELP, SELPLG, SEMA3A, SEMA3B, SEMA3C, SEMA3E, SEMA3F, SEMA4D, SEMA5A, SEMA6D, SEMA7A, SERPINA1, SERPINE1, SERPINE2, SERPING1, SLIT1, SLIT2, SPP1, TFPI, TGFA, TGFB1, TGFB2, THBS1, THBS2, TNC, TNF, TNFSF10, TNFSF13B, TNFSF14, TNFSF8, TSLP, VCAM1, VEGFA, VEGFB, VEGFC, VEGFD, VWF, WNT3A, WNT5A, WNT7B, XCL1, XCL2
Column: cir-144-286-s007.xlsx-Supp_Table_S6_Connectome_FullDa-ligand

Genes (235): ACKR3, ACVR1, ACVR1B, ACVR2A, ACVR2B, ACVRL1, ALK, ALOX5, AMFR, ATRN, AXL, BAMBI, BMPR1A, BMPR1B, BMPR2, C3AR1, C5AR1, CADM1, CADM3, CALCRL, CCR1, CCR7, CCRL2, CD151, CD2, CD22, CD226, CD27, CD274, CD28, CD36, CD4, CD40, CD40LG, CD44, CD47, CD6, CD80, CD8A, CDH1, CDH2, CDH3, CDH5, CMKLR2, CSF1R, CTLA4, CXCR3, CXCR4, CXCR6, DAG1, DCC, DDR1, DDR2, EDNRA, EGFR, EPHA2, EPHA3, EPHA4, EPHA6, EPHB1, EPHB2, EPHB3, EPHB4, EPHB6, ERAP1, ERBB2, ERBB3, ERBB4, ESAM, F11R, FGFR1, FGFR2, FGFR3, FGFR4, FLT1, FLT4, FPR1, FPR2, FPR3, FZD1, FZD4, FZD6, GLG1, GPC1, HMMR, HRH1, ICAM1, IGF1R, IGF2R, IL15RA, IL18R1, IL1R1, IL1R2, IL1RAP, IL1RAPL1, IL2RB, IL6R, IL6ST, IL7R, INSR, ITGA1, ITGA10, ITGA2, ITGA3, ITGA4, ITGA5, ITGA6, ITGA7, ITGA8, ITGA9, ITGAE, ITGAL, ITGAM, ITGAV, ITGAX, ITGB1, ITGB2, ITGB4, ITGB5, ITGB6, ITGB7, ITGB8, JAM2, JAM3, JMJD6, KCNH1, KDR, KIT, KLRC1, KLRD1, LDLR, LGR4, LGR6, LIFR, LPAR1, LRP1, LRP5, LRP6, LRP8, LRRC4C, MERTK, MET, MGRN1, MST1R, MYLK, NCAM1, NCSTN, NECTIN1, NECTIN3, NEGR1, NEO1, NGFR, NLGN1, NLGN4Y, NOTCH1, NOTCH2, NOTCH3, NOTCH4, NRP1, NRP2, NRXN1, NRXN3, NTNG1, NTRK2, NTRK3, OCLN, OSMR, PDE1A, PDE1C, PDGFRA, PDGFRB, PECAM1, PLAUR, PLD2, PLXNA1, PLXNA2, PLXNA4, PLXNB1, PLXNB2, PLXNC1, PLXND1, PROCR, PTPRB, PTPRF, PTPRM, PTPRS, PTPRZ1, RAMP1, RAMP2, ROBO1, ROBO2, ROBO3, ROBO4, RPSA, RYK, SCARB1, SCARF1, SCTR, SDC1, SDC2, SDC4, SELE, SELL, SELP, SELPLG, SORL1, SORT1, TEK, TGFBR1, TGFBR2, TGFBR3, TIE1, TIGIT, TNFRSF10A, TNFRSF10B, TNFRSF10D, TNFRSF11B, TNFRSF13B, TNFRSF13C, TNFRSF14, TNFRSF17, TNFRSF19, TNFRSF1A, TNFRSF1B, TNFRSF21, TNFRSF8, TRAF2, TRPV2, TYRO3, UNC5C, VCAM1, VIPR1, VIPR2, VLDLR, XCR1
Column: cir-144-286-s007.xlsx-Supp_Table_S6_Connectome_FullDa-receptor

Paper: PMC8300155
